Paper: PMC7190426
Gene lists read by software from the paper's tables and supplementary files (Rummagene). Names were converted to human gene symbols, whatever the organism studied; row order is not kept.

Column: NIHMS1541336-supplement-Sup_Tab14.xlsx-magma_sign_genes-GENE; NIHMS1541336-supplement-Sup_Tab14.xlsx-magma_sign_genes-SYMBOL
Caption: associations (p-value<2*10−8, adjusted for testing multiple phenotypes) between 112 genes and 96 DTI parameters (**Supplementary Table 14**)
Genes (111): CDKN2B, EFCAB5, NSRP1, EPHA3, XKR6, MAPT, DCAKD, NMT1, CPED1, ARL17B, WNT3, NAV2, HYI, ICA1L, ANKHD1, PPP4R3A, PLEC, NCKAP5, SKIDA1, CPNE7, NBEAL1, DNAJC13, ANKHD1-EIF4EBP3, SHTN1, GTPBP1, PTCH1, SNAP29, ZSCAN9, SUN2, SUPT3H, TFPI, ARL17A, EXTL3, TSPAN1, LRRC37A2, DNAJC1, SPPL2C, SH3PXD2A, HTR2B, XRCC4, APBB3, ENO4, MLLT10, WDR12, PI4KA, CD14, H2BC15, CACNB2, RAPH1, GNA12, ZKSCAN8, SLC6A4, SSBP4, HBEGF, KIAA1614, GMNC, ANKRD11, CRHR1, MSRA, BAIAP2L2, H3C12, EIF4EBP3, KANSL1, SLC35A4, EIF4G3, AP4S1, LRRC37A, STX6, STX8, SEMA3A, C16orf95, ZNF165, PRKAG2, DNAH2, HSPB6, COL4A1, JAK1, STH, TBC1D10A, RUNX2, PLEKHM1, UCK2, MAST4, DCDC1, PRDM5, AMZ1, FBXL7, POLR2F, NDUFA2, WBP2, CDC20, CARF, NSF, ABI2, ZSCAN16, RAB37, ARHGAP27, SSH2, STN1, PROSER3, PSMD1, AMPD3, PICK1, SLC4A9, SLC16A8, SZT2, ZBTB32, SRA1, NOS1AP, ZKSCAN4, VCAN

Column: NIHMS1541336-supplement-Sup_Tab17.xlsx-4_5e-10-ensg
Caption: estimated the pairwise genetic correlation between 110 DTI parameters and 14 other complex traits (**Supplementary Table 17**)
Genes (260): STN1, PCDHA9, SFR1, PROSER3, ZSCAN31, ZKSCAN4, OR2B3, AMPD3, CHMP1A, MTFP1, CATSPERB, UPK1A, OR2B2, RUNX2, USP43, OR2H1, H4C8, ZNF276, SKIDA1, PURA, ZKSCAN8, RBM42, ARL17A, WNT3, ZNF311, HSPB6, SEMA6A, KIAA1614, OSM, NSF, GNA12, SLC16A8, ICA1L, EFTUD2, OR11A1, ACP6, GAL3ST1, ARL17B, DND1, NF2, BMI1, H2BC11, SPIRE2, NDUFA2, COL17A1, BLMH, TMEM167A, OR2H2, ZKSCAN3, CYSTM1, LIN37, SMARCAL1, SLC4A9, STH, SNAP29, MAST4, CACNB2, CELF4, CD14, BTN2A2, GOSR1, NSRP1, SPPL2C, WDR12, DNAJC1, IK, MICALL1, PCDHA4, GSTO2, MAPT, SRA1, CD82, PLA2G6, EFCAB5, ALDH1A2, HARS2, TMEM238, RPL28, RAPH1, DOCK5, ANKHD1-EIF4EBP3, PCDHA10, PPP4R3A, OR2J1, OR10C1, NTN1, ARHGAP27, CPNE7, POLR2F, SUPT3H, RASGRP3, PCDHA7, FMNL1, PCDHAC1, BTN2A1, ZBTB32, TEFM, AMZ1, BTN3A3, POLR2I, RPS23, GARIN5B, ZNF391, NKAPL, CRB1, CRHR1, SLC35A4, RLBP1, ZSCAN12, RPL37A, HAPLN1, SMURF2, IL11, PGBD1, HBEGF, TUBB3, VPS9D1, H1-5, DRC4, PCDHA3, H2BC13, COMMD3, RIT2, ANKRD13B, H4C11, TMEM190, DENND1B, ANKHD1, MINDY2, DBF4B, OR5V1, IGFLR1, PCDHA2, PCDHB15, PCDHGA8, POM121L2, ABI2, FANCA, CYP20A1, GIT1, RHCG, PCDHA13, LRRC37A, OR12D3, GPX6, NMT1, VCAN, PRSS16, SEMA3A, CDK10, AS3MT, SPG7, CLIC5, PCDHA1, NUAK1, STX8, DCAKD, DBNDD1, H2AC13, KANSL1, ARPIN, PI4KA, ZSCAN16, EGFR, BTN3A1, PCDHB10, ARHGAP33, RNF141, NBEAL1, OR2B6, PLEKHM1, CRKL, SH3PXD2A, SUN2, SSH2, UBD, SLK, PFDN1, RPL13, H2AC11, LRRC37A2, SERPIND1, BTN3A2, PLEKHG1, LRRC37A3, COX6B1, PLCD3, H1-3, ASPM, SPATA2L, PCDHA6, TMCO6, OR2W1, H3C12, DEF8, KMT5C, PSENEN, SPATA33, PICK1, SLC6A4, IGFBP2, ADAM10, KLHDC4, POLG, SF3A1, TRIOBP, PCDHA12, KMT2B, PCDHA8, PRDM7, ATP5MK, BORCS7, ZNF184, U2AF1L4, C16orf95, CASTOR1, WDR55, MLLT10, CARF, NSUN6, FZD2, TMEM150B, CTR9, OR2J3, TRIM27, SPAG6, AARS2, ZNF165, OR2J2, UBE2S, ZMAT2, CDKN2A, GMNC, MAS1L, SEC14L6, OR14J1, EIF4EBP3, CDKN2B, BAIAP2L2, C17orf58, DPEP1, XRCC4, HARS1, GABBR1, ETV2, SEC14L4, H2BC12, ZSCAN23, COMMD3-BMI1, TCF25, MC1R, CORO6, PRODH2, CCDC88C, APBB3, FAM117B, HAUS5, ZSCAN9, SCAND3, H2BC15

Column: NIHMS1541336-supplement-Sup_Tab17.xlsx-4_5e-10-symbol; NIHMS1541336-supplement-Sup_Tab17.xlsx-4_5e-10-HUGO
Caption: estimated the pairwise genetic correlation between 110 DTI parameters and 14 other complex traits (**Supplementary Table 17**)
Genes (277): GOSR1, NSRP1, RPS23, H4C11, UPK1A, FAM117B, RPL37A, SPG7, USP43, OR2B6, CRKL, KIAA1614, HARS2, WDR12, ZNF311, PCDHA4, CTR9, VPS9D1, TMEM238, ZNF276, PRODH2, H2AC4, PICK1, NSF, HSPB6, OSM, ARHGAP27, KMT5C, SNAP29, OR2W1, CACNB2, ABI2, H3C11, SEMA3A, XRCC4, LRRC37A3, ALDH1A2, OR2B3, OR2J3, WNT3, ZMAT2, TMEM190, PPP4R3A, AMPD3, STH, SERPIND1, H3C12, SSH2, SEMA6A, RIT2, BTN2A1, H4C5, BORCS7, CHMP1A, SLK, FZD2, SPPL2C, SPATA33, OR12D3, PCDHA8, ZKSCAN8, LIN37, PLA2G6, H2BC13, EGFR, H2AC11, VCAN, SPIRE2, H2AC16, H3C10, DOCK5, PLCD3, PCDHB15, SRA1, H1-3, H4C9, PROSER3, SPATA2L, RASGRP3, IGFLR1, H2AC14, CATSPERB, TRIOBP, H4C12, SKIDA1, HBEGF, STX8, H2BC17, PLEKHG1, COL17A1, ZSCAN16, OR10C1, ZSCAN9, U2AF1L4, DCAKD, ADAM10, MAPT, SUPT3H, COX6B1, SPAG6, AS3MT, PRSS16, OR5V1, GMNC, GABBR1, CORO6, MTFP1, WDR55, KANSL1, EIF4EBP3, CASTOR1, BTN3A2, CYSTM1, ZSCAN12, ANKHD1, ZNF391, FANCA, SEC14L6, SF3A1, CLIC5, CCDC88C, OR2H2, PCDHA10, PRDM7, PCDHA7, CD14, OR14J1, UBE2S, ZKSCAN4, UBD, GSTO2, KMT2B, PI4KA, AMZ1, OR12D2, H2BC12, CDKN2A, PCDHB10, LRRC37A, MINDY2, GARIN5B, COMMD3-BMI1, RUNX2, OR2J2, H4C8, HARS1, OR2B2, OR2J1, ICA1L, GAL3ST1, SLC16A8, SH3PXD2A, CPNE7, MICALL1, H1-5, MLLT10, PFDN1, DENND1B, NF2, TMEM167A, SCAND3, PCDHA13, ARHGAP33, SLC4A9, DNAJC1, DEF8, HAPLN1, H2AC15, STN1, IK, H2AC8, ETV2, TMEM150B, H2BC14, COMMD3, CDK10, BTN3A1, TEFM, TMCO6, LRRC37A2, POM121L2, DRC4, ZSCAN23, H2AC13, H4C13, PCDHA1, H3C6, TCF25, ZNF184, PGBD1, ANKHD1-EIF4EBP3, DBNDD1, MC1R, CD82, H4C2, CRB1, CARF, RAPH1, APBB3, ANKRD13B, NDUFA2, SUN2, SMURF2, BTN2A2, PSENEN, H2AC12, PCDHGA8, ATP5MK, FMNL1, H2AC17, EFCAB5, TUBB3, NMT1, ZSCAN31, GPX6, SLC35A4, PURA, NKAPL, NTN1, RBM42, C16orf95, CDKN2B, PLEKHM1, BLMH, BAIAP2L2, PCDHA6, SMARCAL1, KLHDC4, PCDHA12, PCDHAC1, RPL13, SEC14L4, OR2H1, CRHR1, C17orf58, NUAK1, POLR2I, MAS1L, MAST4, GNA12, PCDHA3, TRIM27, RHCG, POLR2F, ACP6, ARL17B, RNF141, IGFBP2, CYP20A1, IL11, GIT1, POLG, SLC6A4, ARL17A, CELF4, ZNF165, BMI1, ZBTB32, NBEAL1, NSUN6, AARS2, DND1, DPEP1, PCDHA2, PCDHA9, EFTUD2, DBF4B, RLBP1, H2BC11, BTN3A3, SFR1, ASPM, ZKSCAN3, H2BC15, OR11A1, RPL28, HAUS5

Column: NIHMS1541336-supplement-Sup_Tab17.xlsx-5e-8-ensg
Caption: estimated the pairwise genetic correlation between 110 DTI parameters and 14 other complex traits (**Supplementary Table 17**)
Genes (558): NSUN6, SLC35A4, ASPM, ZSCAN23, TRIM65, TOMM22, OR2W1, TBX6, BAIAP2L2, SYCP3, H2BC13, MLLT10, H3-3B, RHOT1, BLTP3A, AMZ1, RHBDL3, OR11A1, SLC17A2, TRIM27, CLIC5, CACNA2D3, CARF, C17orf58, P4HTM, OR5V1, PURA, ZMAT2, NME2, ZNF311, CORO6, USP37, SDK2, ATF4, MST1R, GIT1, LRRC37A2, MST1, HFE, UTP6, CDKN2B, DSCC1, ARMC9, PCDHA10, HARS1, CCDC17, DMC1, FAM86B2, NCKIPSD, POM121L2, ANKRD13B, SSBP4, RPS23, ZNF705G, ARHGAP33, ICA1L, ILRUN, FAM227A, NKAPL, SLC6A4, FAM187A, OR2B6, RBM42, SHTN1, H2BC5, MED8, TMEM69, ARPIN, HIGD1B, PINX1, ZKSCAN4, HYI, C2orf72, POLG, ASB2, RPL37A, STRN3, ACOX1, SLN, UBD, DENND1B, POMGNT1, MAS1L, IGFBP2, OSM, LRRC25, COCH, DEFB134, SPPL2C, GFAP, AS3MT, CRKL, RPL6, KIAA1614, STN1, KPNA2, DNAJC3, TTLL4, OR2J3, PICK1, PCDHA13, HP1BP3, EGFR, RASGRP3, ZKSCAN3, GTPBP1, CD82, PSMD12, ARHGAP27, FAM167A, H1-3, CDKN2A, RLBP1, COPRS, IL11, DOCK5, C1orf210, PIGX, DIP2B, XRCC4, GPX1, SH2B3, KCTD13, ROBO2, SLC17A3, CTR9, FZD2, AARS2, CCN4, H2BC15, JOSD1, LRRC37A, GNA12, SMURF2, H4C8, CALCRL, DEPTOR, ANKHD1, SLC68A1, LIN37, POLR2F, AKT3, SEMA3A, RAP1B, DDX17, SPATA2L, MAPK3, UBE2S, NSUN4, TMEM219, BPTF, KLHL27, SLC25A22, SMARCAL1, PCDHA8, KDELR3, BNC2, EIF3K, NICN1, NASP, HBEGF, INO80E, ZSCAN12, BTN2A2, FMNL1, RYR1, MTMR9, GARIN5B, H1-2, VIL1, MSRA, SAMD5, PRSS16, AKR1A1, CTSB, DNAJC1, TMEM43, C16orf95, HYAL3, PLEKHM1, H2AC11, TRIM38, SNRPC, GMNC, SEMA6A, PCDHA1, PRODH2, SUFU, COL17A1, FAM86B1, MOB2, CBY1, RUNX2, ZNF391, H1-6, MINDY2, PCDHGA8, ISYNA1, ABI2, ACAD11, SCGN, MICALL1, CCDC157, COL14A1, TCTA, EIF4G3, DPYD, SPAG6, CD14, AP4S1, ANKHD1-EIF4EBP3, DRAM1, SKIDA1, TPRG1, SLC35E3, ELOVL1, SPATA33, VCAN, PLA2G6, FBXL7, NAV2, RTP2, SAMD12, MAL2, PCDHB10, GPAA1, HEATR5B, RERGL, MAPKAPK5, CRHR1, SUPT3H, FAM120A, IK, TUBB3, MAST4, TMEM190, TMCO6, GOSR1, GSTO2, NUP107, PFDN1, CRB1, ATP5MK, PCDHA6, IGFLR1, H2AC7, GALK1, AXDND1, SF3A1, CRIM1, WBP2, CELA3A, OR10C1, TMEM238, ARL17A, DOCK9, ETV2, C22orf23, PPP1R16A, WDR12, USP43, CHST12, RPL28, EXTL3, NTN1, FDFT1, NSRP1, GULP1, H4C11, BSN, TNKS, PCDHAC1, STRN, BORCS7, ZNF165, WDR55, ALDH1A2, TEN1, GAL3ST1, XKR6, TEFM, PROSER3, SPIRE2, RNF141, ERI1, PLEC, NF2, OR2J2, HAUS5, GJC1, FBF1, ZSCAN9, GPX6, SPG7, H3C4, H2BC12, RPL13, LRRC37B, CPNE7, ZBTB32, KIF17, GPBP1L1, DCAKD, MC1R, CELF4, PCDHA12, SLC17A1, INKA1, H3C12, USP4, SLC35F2, SZT2, HAPLN1, PRSS55, H2BC4, MFHAS1, GALR3, NME1-NME2, PTCH1, ADAM11, RNF215, CCDC88C, SDCCAG8, BMI1, PCDHA2, SOX10, RAB39A, CORO1A, H2BC11, JAG1, CEP19, PCDHA9, RPL14, CDK10, PLEKHG1, RHOA, PLCD3, CYSTM1, ZNF705B, U2AF1L4, ZSCAN31, TIE1, DBNDD1, WDFY3, NME1, OR2H1, USP17L2, RWDD3, SSH2, ACAD10, JPH1, DNAJC24, ZSCAN16, DOC2A, RIT2, NAA25, SH2D5, PCDHA7, YPEL3, BTN3A2, CYP27A1, SEC14L4, ECE1, BLK, OR2J1, NUAK1, WNT7A, CYP20A1, SH3PXD2A, DEF8, ENO4, MRPS11, CDC20, ATXN2, LARP4, GNPTAB, SFR1, LRRC37A3, FAAH, SERPIND1, WNT3, TSPAN1, RHCG, EFCAB5, ELL, SPATC1, MROH1, KANSL1, DND1, UPK1A, MAST2, ABCC5, OR2B2, SLC17A4, NTRK3, ARHGAP21, ADGRG6, CDS1, PCDHA4, NMT1, FANCA, TFPI, KLHDC4, TRAFD1, TRIM47, C8A, SRA1, KMT5C, GDPD3, CHCHD5, MASP1, BRSK2, NDUFA2, RAPH1, MOBP, C8B, HSPB6, ACTR1A, MTFP1, PCDHB15, H4C3, HECTD4, BTN2A1, RACGAP1, PHF2, ZNF623, DNAJC13, CHMP1A, UNC13D, DRC4, AMPD3, YEATS2, ARL17B, CHPT1, APBB3, ADAM10, H2AC6, PCDHA3, H1-0, MAPT, POLR2I, COLEC10, ASPHD1, SUN2, COMMD3, KMT2B, TMEM167A, FGGY, PAX6, PAK2, SLK, MIEF1, TESK2, GABBR1, SCAND3, CPED1, TMEM150B, SLC4A9, PRDM7, KLHL24, UNK, OR12D3, PACSIN1, TMEM25, DPEP1, MEF2C, EFTUD2, ACP6, PI4KA, ZNF184, EIF3L, EPHA3, PSMD1, ACTN4, BLMH, H2AC13, BTN3A1, TMPRSS6, ACKR4, SLC16A8, NPHP3, MR1, HTR2B, PIK3C2G, DZIP1, DNAAF19, STH, SEC14L6, BRAP, DBF4B, NCKAP5, FAM120AOS, OR2B3, SUZ12, CARMIL1, OR2H2, CCDC71, IQSEC1, LRP2, CATSPERB, OR14J1, NSF, PSENEN, IRAG1, ALDH2, RPSA, ZKSCAN8, GRINA, PGBD1, H1-1, RNF123, KIF18B, SNAP29, ANKRD54, MPL, DAG1, CPSF1, TCF25, SOAT1, EIF4EBP3, DCDC1, H1-5, PRKAG2, H2BC1, FKBP8, FAM117B, GCAT, ZNF276, TMEM125, KAT8, CASTOR1, PARP10, CAPN12, KIF3C, VPS9D1, STX8, C1QL1, MRPL38, HMGN4, PLCD4, STPG2, BCL6, NEIL2, GNA13, TRIOBP, COX6B1, PIK3R3, WNT16, BTN3A3, STX6, PPP4R3A, COMMD3-BMI1, NBEAL1, CACNB2, HARS2, WDR6, ASXL2, AMT

Column: NIHMS1541336-supplement-Sup_Tab17.xlsx-5e-8-symbol; NIHMS1541336-supplement-Sup_Tab17.xlsx-5e-8-HUGO
Caption: estimated the pairwise genetic correlation between 110 DTI parameters and 14 other complex traits (**Supplementary Table 17**)
Genes (586): SPPL2C, DENND1B, H2AC12, ATXN2, OR2J2, CTR9, PCDHGA8, CASTOR1, TSPAN1, H4C2, COMMD3, ASB2, SPATC1, C2orf72, PACSIN1, LRRC37A2, DBF4B, PCDHA3, H2AC14, HSPB6, ACP6, HIGD1B, H3C4, XRCC4, TMEM219, NKAPL, PLEC, ALDH2, BTN3A1, MRPL38, DNAAF19, ZSCAN12, DOCK9, SLN, MASP1, DNAJC3, KANSL1, RHOA, MR1, COL17A1, KMT2B, RERGL, ANKHD1-EIF4EBP3, CHCHD5, H2BC1, PURA, FAM86B1, TRIM47, UNK, IRAG1, FGGY, GMNC, FDFT1, UBD, BSN, DSCC1, BLMH, SNAP29, SEMA6A, NPHP3, FAM86B2, BMI1, TEFM, H2BC5, ADGRG6, AARS2, OR2B6, MOB2, BTN3A2, TCTA, TMCO6, SHTN1, PCDHA1, DNAJC1, JOSD1, GOSR1, OR2B3, TEN1, NSF, AKR1A1, PROSER3, FAM120A, SLC17A2, H2BC14, BORCS7, ACTN4, ZSCAN16, DPEP1, BRAP, MICALL1, DEF8, ZNF391, SDK2, CCDC71, SLC35A4, H2AC17, PLEKHM1, POLR2F, DRAM1, WNT3, ARMC9, CATSPERB, TMEM25, CCN4, H3-3B, TRIM65, RNF123, H1-2, TRAFD1, C17orf58, STPG2, ACOX1, MRPS11, ACKR4, GPX1, H1-3, FMNL1, SLC6A4, GNPTAB, ARHGAP21, SH3PXD2A, ARL17B, ZSCAN23, HAPLN1, KIF3C, STRN3, ROBO2, TMEM167A, PCDHB15, H4C8, NTRK3, CRB1, STRN, KIAA1614, RAB39A, PSMD1, NICN1, HYAL3, MTFP1, SPG7, PINX1, CDKN2B, H4C9, PCDHA2, MAPKAPK5, DBNDD1, TRIM38, PLA2G6, SEC14L4, DEPTOR, BAIAP2L2, BPTF, ACTR1A, NUAK1, TNKS, RPL28, ATP5MK, RWDD3, MEF2C, ZKSCAN3, AMZ1, GJC1, DDX17, ELL, CELF4, NF2, UTP6, H2BC11, NSUN4, MIEF1, RLBP1, MST1R, ADAM11, KIF18B, MOBP, ZNF165, OR12D2, AP4S1, OR5V1, PAX6, PCDHA9, ZSCAN9, TPRG1, HP1BP3, CHPT1, YEATS2, H3C10, ABCC5, COL14A1, KCTD13, NOL12, POLG, NCKIPSD, CTSB, GSTO2, EFTUD2, OR2H2, BTN2A2, EFCAB5, STN1, EPHA3, CCDC157, RAP1B, GPAA1, WDR12, SYCP3, KLHDC4, GABBR1, PIK3R3, SLC68A1, PCDHA13, CARF, PCDHB10, PLCD4, SNRPC, LARP4, PCDHA8, MFHAS1, NME1-NME2, PTCH1, GULP1, CD82, SEC14L6, H3C1, AMT, VCAN, ZMAT2, DEFB134, GPX6, H2AC8, CDK10, ADAM10, RHCG, H2BC17, ARHGAP27, COLEC10, RNF141, NTN1, MAL2, CDS1, BRSK2, RNF215, MAST2, CAPN12, DCAKD, GPBP1L1, AS3MT, TTLL4, RAPH1, SSH2, TMEM125, INO80E, DPYD, SUFU, PRDM7, GAL3ST1, PIK3C2G, PIGX, HMGN4, XKR6, GNA13, RPSA2, FAM117B, GNA12, FAM167A, FAM227A, FBXL7, CRHR1, H4C5, SLC25A22, PCDHA6, PRODH2, HAUS5, GTPBP1, FANCA, GALR3, SKIDA1, U2AF1L4, CCDC163, CCDC17, SCAND3, DCDC1, MROH1, MPL, SLC35F2, NUP107, CPNE7, OR12D3, COX6B1, TOMM22, PFDN1, SUPT3H, MINDY2, ASPM, WDR55, DNAJC24, DAG1, POM121L2, JPH1, NEIL2, H2BC15, ZSCAN31, H4C1, SPAG6, RPS23, H1-1, PAK2, CYP20A1, C16orf95, SLC16A8, TFPI, PCDHA10, ZKSCAN4, PCDHA12, RPL37A, RACGAP1, UBE2S, MAPK3, SMARCAL1, KIF17, VIL1, ZNF705G, ILRUN, PLCD3, INKA1, ASXL2, EIF3L, NBEAL1, CEP19, AMPD3, H4C11, PPP4R3A, POLR2I, LIN37, CDC20, EXTL3, SMURF2, SLC4A9, GFAP, ZNF184, TMEM43, H2BC13, LRRC37A, USP4, TRIM27, AKT3, DZIP1, SF3A1, SSBP4, HECTD4, PRKAG2, SLK, KAT8, UPK1A, TBX6, DND1, COMMD3-BMI1, ACAD11, HTR2B, LRP2, USP37, ARL17A, OR2H1, MED8, FAM187A, H3C8, MC1R, CDKN2A, ISYNA1, NME1, CLIC5, RPL6, CCDC88C, CORO1A, YPEL3, TRIOBP, VPS9D1, POMGNT1, H2AC6, WNT16, SLC17A3, SLC17A4, BCL6, ZKSCAN8, TMEM190, IKBKE, SH2D5, OR11A1, HFE, H3C2, OR2W1, BNC2, DMC1, USP17L2, H3C11, CACNB2, WBP2, CHST12, PARP10, SZT2, ALDH1A2, DRC4, ATF4, OR2J1, CBY1, RPSA, SERPIND1, TMEM150B, NCKAP5, GIT1, CACNA2D3, CYP27A1, EGFR, MSRA, PICK1, H4C4, BTN3A3, ENO4, ECE1, RBM42, GRINA, PRSS55, H2AC13, ZNF276, TIE1, NME2, CRIM1, NSRP1, EIF4EBP3, PHF2, NASP, DOCK5, RPL13, TESK2, UNC13D, AXDND1, H1-6, SEMA3A, SCGN, STX6, IGFBP2, CARMIL1, H2BC3, H2BC12, ZNF705B, RPL14, FZD2, C8A, PRSS16, MAST4, CPSF1, NDUFA2, C22orf23, ANKHD1, GALK1, PCDHA7, RTP2, RHBDL3, ABI2, ZNF311, C1QL1, JAG1, TCF25, WDR6, CD14, MST1, LRRC37A3, ELOVL1, MAPT, IL11, SAMD12, EIF4G3, DOC2A, SPATA2L, RASGRP3, SOAT1, CRKL, RUNX2, ICA1L, RIT2, H3C12, H3C3, TMEM69, LRRC25, PGBD1, SRGAP2, PCDHAC1, PCDHA4, SLC17A1, H2AC4, SAMD5, SUZ12, ZBTB32, NAV2, KLHL27, H4C3, HARS2, H2AC11, HYI, NSUN6, MLLT10, PI4KA, WDFY3, WNT7A, C1orf210, OR10C1, H1-0, H4C13, SH2B3, RYR1, SOX10, PLEKHG1, FKBP8, MTMR9, FAAH, OR14J1, IK, ACAD10, EIF3K, PPP1R16A, H2AC15, GDPD3, P4HTM, SRA1, SPATA33, FBF1, DNAJC13, CELA3A, PSENEN, GARIN5B, SUN2, ETV2, TUBB3, BTN2A1, OSM, PSMD12, USP43, TMPRSS6, CORO6, IGFLR1, APBB3, ANKRD13B, LRRC37B, MAS1L, NAA25, OR2J3, C8B, DIP2B, H2AC7, H3C6, CPED1, H2AC16, BLK, IQSEC1, BLTP3A, KLHL24, STH, COCH, GCAT, NMT1, KMT5C, COPRS, HEATR5B, STX8, HBEGF, CYSTM1, SDCCAG8, ERI1, HARS1, SFR1, FAM120AOS, OR2B2, KDELR3, ARHGAP33, ANKRD54, CHMP1A, CALCRL, TMEM238, H1-5, H4C12, KPNA2, SLC35E3, ZNF623, SPIRE2, RHOT1, ASPHD1

Column: NIHMS1541336-supplement-Sup_Tab13.xlsx-gwascatalog-ReportedGene
Caption: SNPs reported in previous GWAS of WM hyperintensity measures and other brain structural measures (**Supplementary Table 13**)
Genes (5): MAST4, SH3PXD2A, VCAN, NBEAL1, CRHR1

Column: NIHMS1541336-supplement-Sup_Tab13.xlsx-gwascatalog-MappedGene
Caption: SNPs reported in previous GWAS of WM hyperintensity measures and other brain structural measures (**Supplementary Table 13**)
Genes (5): SH3PXD2A, KANSL1, VCAN, MAST4, NBEAL1
